Source: Rummagene, which extracts columns of genes from supplementary tables. Genes are given as human symbols even where the study used another organism, and not in the table's order.

Genes (14): ASXL1, BCOR, BCORL1, CIITA, DIS3, FAT3, HGF, KRAS, LRP1B, MGA, MGAM, NCOR2, NF1, SUZ12
Column: 13000_2021_Article_1166.nxml--Gene_Symbol
Caption: Huang et al. [3] summarized 18 CD**2**  Gene mutations detected by NGSBCORASXL1NCOR2FAT3CIITAHGFMGALRP1BBCORL1MGAMKRASDIS3NF1SUZ12

Paper: PMC8573996
